Paper: PMC6616860
Source: Rummagene, which extracts columns of genes from supplementary tables. Genes are given as human symbols even where the study used another organism, and not in the table's order.

Column: jpm-09-00020.nxml--Target
Genes (7): CD40 CSF1R CCR2 CXCR4 TNFRSF4 STING1 CTLA4
